Gene lists read by software from the paper's tables and supplementary files (Rummagene). Names were converted to human gene symbols, whatever the organism studied; row order is not kept.

Genes (12): PKN1 CCSER1 COL14A1 BMP1 MMP16 SLIT2 EGFR GRIP1 EHHADH MALRD1 ISLR STK32B
Column: fvets-12-1682236.nxml-Table_2-Gene

Paper: PMC12611667
